Gene lists read by software from the paper's tables and supplementary files (Rummagene). Names were converted to human gene symbols, whatever the organism studied; row order is not kept.

Genes (8): IL10, IL13, IL17A, IL4, IL5, IL6, IL9, TBXT
Column: fimmu-14-1290740.nxml--Unnamed_0

Paper: PMC10639137
